Paper: PMC12258624
Gene lists read by software from the paper's tables and supplementary files (Rummagene). Names were converted to human gene symbols, whatever the organism studied; row order is not kept.

Column: v1.xml-Table_2-Symbol
Genes (13): ACE, AGR2, DMBT1, MUC1, MUC16, MUC5B, MUC7, NAPSA, PEBP1, PEBP4, PLTP, SERPINA1, SFTPD

Column: v1.xml-Table_4-Symbol
Genes (35): ACE, ANXA1, ANXA2, APOA1, APOA2, APOA4, APOB, APOC1, APOE, APOM, C4BPA, CD59, EHD1, FABP5, GPX3, GSTP1, HBB, HBD, HMGB1, LBP, MGLL, NPC2, NQO1, PARK7, PLTP, PON1, PRDX1, PRDX2, PRDX5, PRDX6, PTPRC, RAC2, RHOA, SYK, VSIG4
